Gene lists read by software from the paper's tables and supplementary files (Rummagene). Names were converted to human gene symbols, whatever the organism studied; row order is not kept.

Genes (18): CCL11, CXCL2, CCL8, CXCL12, CX3CL1, CXCL11, CXCL16, CCL2, CCL22, CXCL13, CXCL1, CCL5, CCL28, CCL27, CXCL10, CCL21, RARRES2, CXCL9
Column: 41467_2022_34935_MOESM5_ESM.xlsx-Fig2i-Fig_2i; 41467_2022_34935_MOESM5_ESM.xlsx-Fig2j-Fig_2j

Paper: PMC9700784
